Paper: PMC8995882
Gene lists read by software from the paper's tables and supplementary files (Rummagene). Names were converted to human gene symbols, whatever the organism studied; row order is not kept.

Column: Table5.DOCX-0-Name
Caption: Click here for additional data file
Genes (6): IL6, ESR1, FGF2, VEGFA, CXCR4, AGTR1

Column: Table1.DOCX-0-Gene_Symbol
Caption: Click here for additional data file
Genes (349): ADAMTS13, MAT2A, AQP4, ADORA1, PTX3, MBP, GPT, LMNA, ADORA2A, MAPK3, EDNRA, CYP2C8, CRP, IL10, C3, AGTR2, COL3A1, TSPO, C5, MAPK1, TBXA2R, PRNP, SERPINA1, PTGS1, AGER, ACE2, PRL, FGF2, SELPLG, TF, APP, PROC, ACE, VKORC1, PDE5A, APOA1, HSPA8, CYP3A5, NINJ2, NTF3, MIF, BDNF, COL4A1, LTA, IL4, MYBPC3, SLC9A1, F11, SMAD4, SELE, SELP, PTEN, VCAM1, OLR1, G6PD, HIF1A, SULT1A3, MB, KCNQ1, EDN1, PPBP, TLR4, CTF1, REN, HMGCR, BMP7, ITGA2B, AIF1, ADAMTS1, INS, ITGA2, F8, HMGB1, MYH6, NPPB, CD40LG, CD40, GSR, P2RY12, PRKG1, GJA1, CREB1, ABCA1, ADORA3, NPR3, ALDH2, CSF2, MT-ATP6, EPO, HSPA1A, FBN1, IL1A, ENO2, ADM, KCNJ5, TGFBR1, APOA5, MYLK, SERPINC1, GSTM1, LGALS3, IL1B, CDKN2A, APOH, FOXE3, EPHX2, MMP9, HFE, ENPP1, PTGIS, FLT1, MT-CO3, SERPIND1, IL2, GUCY1A1, HBB, APOB, TNFRSF1A, ECE1, LOX, MAPK14, CSF3, F12, ANXA5, POLG, SOD1, APOE, COG2, MBL2, PLAT, BCL2, ACVRL1, PCSK9, HMOX1, CTLA4, TNFRSF12A, TGFBR2, KRIT1, TNNI3, LEP, ALOX5AP, GCKR, F10, F3, MMP12, GP1BA, MTR, TNNT2, HLA-DRB1, MT-ND1, FGG, F2R, PLG, ZFHX3, NOS3, IGF1, ITGB2, XDH, ENTPD1, ACSL4, GJA4, IL17A, KNG1, AOC3, SMAD3, APOC3, CYP2C19, S100B, SCN5A, NGF, MYH7, MMP1, FGB, TP53, CYP2J2, VWF, F5, GATA4, JAK2, SOD2, MT-CO2, LIPC, NKX2-5, NLRP3, CD34, IL1RN, NGB, CCL2, SIRT1, PDE4D, EPOR, ABCC6, FOS, CASP1, MAP2, KL, TBXAS1, ESR1, ADIPOQ, MPO, CCR5, HTR2A, CBS, PITX2, NFE2L2, PSEN1, SERPINI1, MT-ND6, TET2, ACTB, SPP1, TIMP1, CYP2C9, HDAC9, CP, NOS2, TNFRSF11B, SLC1A2, SERPINE1, AKT1, ADRB2, CXCL8, IL13, MPL, F7, ACTA2, ENG, TNF, AGTR1, KDR, IL6, TREX1, CST3, PPARA, ANGPT2, CYP11B2, CYP4A11, GP6, IL18, SELL, ANGPT1, AMPD1, PECAM1, NOTCH1, CCL11, CYBA, PON1, THBD, IGFBP3, COL4A2, PIK3CA, PKD1, ICAM1, CETP, TGFB3, CYP4F2, LDLR, PARP1, VEGFA, MGP, VDR, SLC2A10, GDNF, MAPT, ALB, CCL3, SLC6A4, ABCB1, ITGB1, CDK5, ALOX5, CCR2, GFAP, NES, CASP3, ABO, CALR, GNB3, NPPA, ADD1, PTGS2, MYH11, HSPA4, MFAP5, RNF213, ACTC1, SH2B3, MT-CYB, TGFB1, GLA, PIK3C2A, FGA, THPO, RETN, NOTCH3, SERPINF2, IL4R, MT-ND5, PROZ, PF4, MMP3, GDF15, CAT, PLA2G7, ADA2, ADRB1, AGT, LPA, F13A1, TGFB2, HTRA1, PRKCH, PON2, FCGR2A, NOS1, DCX, RPS27A, ITGB3, IL1R1, PPARG, ELN, F9, XBP1, LTC4S, SERPINA3, TTR, HP, CXCR4, CALCA, MTHFR, NPY, MMP2, PROCR, UCP2, MT-ND4, LPL, CYCS, CDKN2B, F2, HBA1, AVP, CPB2, MT-CO1, CASP9, EDNRB, CD14, BACE1, DES, CXCL12

Column: Table4.DOCX-0-Regular_TFs
Caption: Click here for additional data file
Genes (14): SMAD4, SMAD3, NOTCH3, HIF1A, NKX2-5, GATA4, TP53, HDAC9, ZFHX3, PITX2, XBP1, SIRT1, NFE2L2, PARP1

Column: Table4.DOCX-0-Immune_related_TFs
Caption: Click here for additional data file
Genes (6): CREB1, FOS, PPARG, VDR, PPARA, ESR1

Column: Table2.DOCX-0-ACVRL1
Caption: Click here for additional data file
Genes (22): APOH, CAT, CALR, CASP3, AGT, BMP7, C3, ADA2, C5, AGTR1, ADRB1, AGER, ADM, ADRB2, ADIPOQ, ALB, CALCA, AKT1, AGTR2, ANGPT1, AVP, BDNF

Column: Table2.DOCX-0-CCL11
Caption: Click here for additional data file
Genes (22): EDN1, ENG, CD40LG, EDNRB, CCL2, CD14, CETP, CTF1, EDNRA, CCL3, CSF2, ELN, CXCR4, CD40, CRP, DES, CXCL12, CTLA4, CREB1, CCR5, CSF3, CXCL8

Column: Table2.DOCX-0-EPO
Caption: Click here for additional data file
Genes (22): ICAM1, HSPA1A, HSPA4, IL13, HFE, GDNF, FLT1, F2R, EPOR, HMOX1, IL10, HLA-DRB1, FGF2, IGF1, GDF15, HSPA8, ESR1, HMGB1, GFAP, IL17A, FOS, FGA

Column: Table2.DOCX-0-IL18
Caption: Click here for additional data file
Genes (22): MAPK14, IL2, LEP, IL1A, MBL2, LTA, IL4, MAPK1, KL, IL1B, MAPT, IL4R, IL1RN, KNG1, KDR, IL6, LPA, IL1R1, ITGB2, JAK2, INS, MAPK3

Column: Table2.DOCX-0-MIF
Caption: Click here for additional data file
Genes (22): NPPA, NGF, PF4, MMP12, NPR3, NTF3, PROC, PPARA, PTGS2, NPY, OLR1, MMP9, PPBP, MPL, PIK3CA, MPO, NPPB, NOS2, NOS1, PRL, PROCR, PPARG

Column: Table2.DOCX-0-PTX3
Caption: Click here for additional data file
Genes (20): TGFB3, RETN, VCAM1, VDR, TGFB2, TNFRSF1A, TNF, TGFBR1, S100B, TLR4, THPO, VEGFA, SERPINA3, SOD1, TNFRSF11B, TNFRSF12A, TGFB1, SERPIND1, SPP1, TGFBR2
